Gene lists read by software from the paper's tables and supplementary files (Rummagene). Names were converted to human gene symbols, whatever the organism studied; row order is not kept.

Genes (215): ACTB, ADIRF, AHSG, ALYREF, APOC1, ARPP19, ATOX1, ATP5F1E, ATP5IF1, ATP5ME, ATP5MJ, ATP5MK, ATP5PD, ATP5PF, ATP6V1F, B2M, BANF1, BLOC1S2, BRK1, BTF3, CALM1, CFL1, CHGA, CHGB, CIRBP, CISD1, CLU, CMC1, CMC2, CMC4, COA4, COTL1, COX17, COX5A, COX5B, COX6A1, COX6B1, COX6C, COX7A2, COX7B, COX7C, COXFA4L3, CRIP1, CST3, CSTB, CTBS, DAP, DBI, DDX3X, DNAJC5, DYNLL1, DYNLL2, EEF1A1, EIF1, EIF4H, ENSA, EPCAM, ERH, FABP5, FAU, FKBP1A, FKBP2, GAA, GC, GCG, GLB1, GRN, GSN, H2AC18, H2AC20, H2AC6, H2AJ, H2AZ1, H2BC12, H2BC18, H2BC21, H2BC4, H2BC5, H4C1, HINT1, HMGA1, HMGB1, HMGN2, HNRNPA1, HNRNPA2B1, HNRNPU, HP, HSPE1, IAPP, INS, KGD4, KRT18, KRT8, LSM3, LSM6, MAN1A1, MANF, MAP4, MECP2, MICOS10, MIF, MRPL33, MT1E, MT1X, MT2A, MYCBP, MYDGF, MYL12B, MYL6, NBDY, NDUFA2, NDUFB3, NDUFC1, NDUFS6, NDUFV3, NEDD8, NOP10, NPM1, NPY, NUCB1, NUCKS1, PCP4, PCSK1, PCSK1N, PCSK2, PEBP1, PFDN1, PFDN6, PFKFB2, PHF5A, POLR2K, PPIA, PPY, PTMA, PTMS, RBP1, REG1A, REG1B, RNASET2, RPL10, RPL11, RPL17, RPL22, RPL23, RPL30, RPL31, RPL32, RPL34, RPL35, RPL35A, RPL37A, RPL38, RPL7, RPL7A, RPS11, RPS13, RPS14, RPS21, RPS23, RPS25, RPS26, RPS27, RPS27A, RPS28, RPS29, RPS5, RPS7, S100A10, S100A11, S100A4, S100A6, S100B, SARNP, SCG2, SCG3, SCG5, SCP2, SERBP1, SERPINA1, SERPINA3, SERPINB1, SH3BGRL, SKP1, SLIRP, SNRPD2, SNRPE, SNRPF, SNRPG, SNU13, SOD1, SPINK1, SRP14, SRP9, SSBP1, SST, STMP1, SUMO2, TBCA, TFF3, TIMM10, TIMM9, TMA7, TMSB10, TMSB4X, TPPP, TSTD1, TTR, UBC, UFM1, UQCR10, UQCRB, UQCRH, UQCRQ, VGF, VIM
Column: media-2.xlsx-data-Gene

Paper: PMC12132588
